Gene lists read by software from the paper's tables and supplementary files (Rummagene). Names were converted to human gene symbols, whatever the organism studied; row order is not kept.

Genes (180): FAM3B, DKC1, KRTAP17-1, TMEM60, FFAR2, MX2, DHX34, FAM168B, PEBP1, GOLGA8B, PLSCR1, EP400, NAGK, EIF4B, ZNF426, ERCC3, YEATS2, SLC66A3, ZNF260, SKAP1, LIME1, SPRR1A, TUT1, HERC5, CTSG, SAT1, KLHL25, IFI44L, ANKRD9, SETDB2, IL27, CLEC5A, RBM38, SLC48A1, CREBZF, BRD9, MACF1, TOR1B, SLC4A1AP, ITGB1BP2, ESF1, TRUB1, FURIN, TRIM5, DYRK2, IKZF3, CHD8, LAMP2, OLR1, NKX6-1, TMEM209, BIVM, HDAC1, NUP107, DNAJC24, CD247, TLE5, ANKFY1, FLT3, ZNF668, TNIP1, CD163, ZNF529, DNAJC4, ABCF3, ZNHIT6, SIGLEC1, DIP2B, ZNF337, ST6GAL1, HPGDS, PCSK1N, CDS1, SPATS2L, IL1RN, BEX1, FTO, LCK, BCL11B, SH3KBP1, KLF12, DDX60L, PIK3IP1, ATP1A1, EIF3L, HSH2D, METTL13, ELAC2, MTSS1, BABAM2, PARP14, GAD2, RAB9A, POGLUT1, CHRNA2, PAAF1, PTGER2, TMEM131L, BCOR, MYO9A, GFOD2, RPL3, CMPK2, ZNF831, TBC1D31, ANKMY2, IL7R, FAM120A, GSPT2, HNRNPM, ID4, TMEM59, IL32, NLRC3, ECI2, RNF213, CD2, BRCC3, SLC60A2, CPNE8, HELZ2, MRI1, MMS19, SMYD4, CMTR1, NEMP1, NIPAL3, DERPC, CYP3A4, IFNGR1, KDM2B, PABPC4, PSME3, IL34, LYAR, CD96, DDX60, RELCH, POM121C, PTCD2, UPRT, RIGI, ACOT9, RPAIN, COL5A3, TNF, ZFP82, BST1, ARPC1A, EIF3K, RSAD2, EPHB6, ADAR, MKRN1, GALNT14, WDSUB1, TRMT13, XPO7, COL17A1, PCID2, CFC1B, SKIC8, XPO4, CROT, MXD1, FCHSD2, TOR1A, AARS2, KIAA1671, ZSCAN2, FNDC3B, PPP1R16B, ETS1, NOP53, LMO2, EXOSC4, STAT4, CAMK1G, FBXO32, PAQR3
Column: ofy157_suppl_supplementary_table_3.xlsx-3_2_Random_BSF_All_genes-Supplementary_Table_3_2_230_high_rank_predictors_whose_expression_distinguished_C-IRIS_from_other_subgroups
Caption: the studied subgroups. Model coefficients with their respective ranked VIP contributions are presented in **Supplementary Table 3**  Click here for additional data file

Genes (76): ALAS2, TLR7, IL1RN, DHX58, BCL11B, EGF, KLHL25, CDS1, GLIPR2, MX1, TRIM5, CCL8, ATG16L1, LMAN1, ITK, MPO, STAT2, TNFSF13B, EPHB1, CEACAM6, GLRX5, NFIL3, PAAF1, NSF, MMP8, OAS2, TRIM58, ALOX5, CCNK, KLK1, SAT1, LMO2, COL17A1, CSRNP1, LCN2, IFI44, IFIT1, GMFG, BPI, CCR1, MX2, CD2, CD3E, SLC7A5, BEX1, RNF11, BCL2L1, TRIM14, IFI30, CLEC5A, HLA-DQA2, C1QTNF5, CD14, C1QB, MAP4K1, LAMP3, RIGI, SIGLEC1, ESF1, IFI44L, EXOSC4, EOMES, DEFA3, IFI16, STAT1, CD53, IFIT2, LRP10, KLRB1, DEFA5, GATA4, RSAD2, BATF3, CFC1B, ADAR, IRF7
Column: ofy157_suppl_supplementary_table_3.xlsx-3_3_Random_BSF_Immune-Supplementary_Table_3_3_Top_80_high_rank_predictors_whose_expression_distinguished_C-IRIS_from_control_groups
Caption: the studied subgroups. Model coefficients with their respective ranked VIP contributions are presented in **Supplementary Table 3**  Click here for additional data file

Genes (232): DEFA6, IRF7, RSAD2, ITGA4, PRKCA, SIGLEC11, BEX1, MX1, CLEC1B, DEFA1, IL26, RNF168, MAPKBP1, SRXN1, FBXO36, CCL20, SIGLEC8, IL17RA, CPSF6, RIGI, DLL4, ITGAV, DEFB109B, CD70, CEACAM19, SH2D1A, NLRP1, FOLR3, IL27, DDX54, CD300LB, MMP9, IFI44, PIK3CB, CCL17, CXCR3, SIGLEC1, TMA7, NLRP13, FCRL3, CLEC4E, LILRB5, FCER1A, RNF150, AIM2, CASP5, DEFA1B, IL1RN, CD177, DEFB132, BCL11B, KLHL42, SIGLEC15, CD320, DEFB121, ALPL, C1QB, CCL1, C1QA, RRP12, DEFB105A, MBL2, ENPP2, DEFB123, CCR3, PI3, F2RL1, ITGA7, APOBEC3A, GP6, DEFA3, RETNLB, IQCF1, LILRA3, CD207, EPHA7, KIR3DL3, CLEC17A, CLEC5A, TLR7, YBX1, EP300, TNIP3, PDCD1, NSRP1, IL17REL, IFI27, NEK9, IL23A, TLR2, CD69, IL12B, RNF217, CLEC18C, ADORA2A, CCL8, CEP43, CLDND2, CASP12, CXCL5, LILRA1, APOBEC3B, PSIP1, C1QTNF4, CD38, CD8B, ARK2C, IL36A, SLC7A5, CLEC2A, ST6GAL2, TOGARAM2, NEK5, C1QC, MYBL1, TIMD4, LTF, SIGLEC5, IL36G, CXCR5, C1QTNF5, CD1C, IL17C, PIK3R3, PTPN11, GFI1, CDH4, GZMH, CLEC12A, SOCS3, TSLP, CKAP4, MAGI2, CD2AP, TIPE3, IL22RA1, RASGRP1, IFNG, LCK, NEK1, PDCL, VTN, BATF2, FCRL2, KLRC2, RNF187, ST6GAL1, IL17F, DEFB106A, LAIR2, CYSLTR2, KLRB1, BATF3, SOCS2, SESN3, NLRP11, CD274, IDO1, CLEC4D, GNG10, CLK1, TNFRSF11B, LAG3, IFNA17, SARNP, KLK1, ID3, ECHDC2, DHX58, LMNTD1, PTGS2, KLHDC7B, NFKBIL1, GZMM, CARD10, MARCHF10, SNRPG, HLA-DRB1, IRF5, ADORA1, LGALS13, TPPP2, CTSG, HLA-DRB5, LILRA6, RNF144B, TXNDC12, PANX2, GAD2, CDS1, KLRG1, ADAMTS6, NSMF, EXOSC5, LGALS3, RSL24D1, CD28, HLA-DQA1, MRPL13, CD3G, CHI3L2, ITGAD, TONSL, RGL1, IL34, HLA-DQA2, CD72, CXCL10, GATA6, DEFB136, TNFAIP6, COL17A1, CD83, C4A, CCL4L1, ITGA2B, RNF175, PIK3AP1, TRIM58, ALOX12B, CCL3L3, CD99L2, CCL23, TLR4, CXCR6, SLITRK1, IL13RA2, PELI1, SOCS1, MMP11, ITM2C, NMUR1
Column: ofy157_suppl_supplementary_table_3.xlsx-3_5_PLS_subgroup_analysis-Supplementary_Table_3_5_Immune_transcripts-biomarkers_identified_by_partial_least_square_algorythm_PLS_Subgroup_analysis
Caption: the studied subgroups. Model coefficients with their respective ranked VIP contributions are presented in **Supplementary Table 3**  Click here for additional data file

Paper: PMC6051466
